Paper: PMC12143974
Gene lists read by software from the paper's tables and supplementary files (Rummagene). Names were converted to human gene symbols, whatever the organism studied; row order is not kept.

Column: 41388_2025_3341_MOESM1_ESM.docx-1-Differentiation-related
Genes (49): DST, FOS, CTSB, RND3, FOSB, S100A9, HCAR3, KRT16, NUPR1, CLDN4, DNAJB1, RHOB, CLEC2B, PPP1R15A, TNFSF10, S100A10, BTG2, S100A2, HES1, DDIT3, TACSTD2, EGR1, ELF3, KRT5, WFDC2, SOD2, S100A8, S100A6, PLAU, SLPI, GADD45B, KRT6A, SAT1, KRT15, ZFP36, KLF6, JUN, KRT13, SFN, ID1, DUSP1, ANXA1, LAMB3, GPNMB, ATF3, NR4A1, NDRG1, KRT17, IER2

Column: 41388_2025_3341_MOESM1_ESM.docx-1-Cell-cycle-related
Genes (49): MCM3, CCNB1, MAD2L1, H4C3, AURKB, PTTG1, CDK1, SMC4, KPNA2, HMGN2, MKI67, TUBA1B, TYMS, PCNA, CENPM, TK1, CKS1B, TPX2, ASPM, CDC20, CENPU, RAD51AP1, ZWINT, TOP2A, CCNB2, PRC1, DHFR, CKS2, H2AX, RRM2, UBE2T, ASF1B, UBE2C, CDCA7, CENPH, NUSAP1, MCM7, PBK, BIRC5, PCLAF, CENPW, KIF20B, HMGB2, MCM4, HELLS, STMN1, TMPO, CENPF, TMEM106C

Column: 41388_2025_3341_MOESM1_ESM.docx-1-Immune-related_I
Genes (50): NTRK2, PRRX1, TNFAIP3, PNRC1, PLEK, KRT13, HLA-DRB1, MT2A, ODC1, CALML3, BCL2A1, HLA-DQA1, MARCO, SPINK5, GSN, SNCG, LGALS1, RAI14, C6orf141, TMEM150C, VIM, OGFRL1, MYBPC1, HLA-DPA1, SYNPO2, BIRC3, VCAM1, SOCS1, TNFAIP2, INPP1, RELB, GADD45A, EDARADD, ICAM1, CDC42EP4, CIITA, SSTR2, VRK2, CD74, PTGES, HLA-DPB1, CAV1, SPIB, CXCL10, CCL20, CALML5, CCL19, CLDN3, NPPC, HLA-DRA

Column: 41388_2025_3341_MOESM1_ESM.docx-1-Immune-related_II
Genes (50): PIGR, IGFBP3, S100P, UBD, IFITM1, C3, PSCA, PI3, MUC5B, MDK, COXFA4L3, LCN2, CXCL17, BPIFA1, SAA1, PDZK1IP1, ZG16B, ASS1, ATF3, STARD10, VMO1, LYPD2, SLC34A2, MUC5AC, CAPN13, GDF15, MX2, ERN2, CEACAM6, TFF3, MUC20, SERPINB3, AGR2, KRT7, PRSS23, RARRES1, TNFAIP2, CD55, BPIFB1, ADGRF1, CFB, SAA2, KRT23, WFDC2, CXCL1, RDH10, MUC1, ISG15, SLPI, CP

Column: 41388_2025_3341_MOESM1_ESM.docx-1-Adhesion-related
Genes (39): COL17A1, RIC3, AKAP9, NFE2L3, FRMD4A, DST, PTPRF, ATP1A1, GOLGB1, POLR2J3, VCAM1, DSP, N4BP2L2, CD44, CCNL1, PNISR, TFRC, ITGAV, ARID1B, FHOD3, HOOK2, APLP2, ZKSCAN1, IGFBP2, PRKDC, BSG, AHNAK, CCDC14, GVQW3, HSPA5, ZNF292, TNRC6B, SYNE2, SYNPO2, ATRX, LAMB1, PSAP, HLA-DRB1, KANSL1
